Gene lists read by software from the paper's tables and supplementary files (Rummagene). Names were converted to human gene symbols, whatever the organism studied; row order is not kept.

Genes (42): ADGRB3 CACNA2D1 CAV1 CCL2 CCL20 CCL3 CCR8 CDCA2 CDH2 CEP55 CHI3L1 CKAP2L CNTN4 COL4A1 CSMD3 CXCL8 DEPDC1 DIAPH3 DLGAP5 DPP6 DSCAM E2F8 EGR2 FGF1 IL33R IL6 LCN2 LTF MDGA2 MMP2 NEK2 NLGN4X NRXN1 OLR1 PBK PCDHA3 PCDHA7 RBFOX1 RETN S100B TOP2A USH2A
Column: Table4.xlsx-hub_networkanalysis-name; Table4.xlsx-hub_networkanalysis-shared_name

Paper: PMC11464307
